Paper: PMC9293355
Gene lists read by software from the paper's tables and supplementary files (Rummagene). Names were converted to human gene symbols, whatever the organism studied; row order is not kept.

Column: EJI-51-3243-s003.xlsx-Sheet1-Table_comparison_Tr1_against_other_three_subsets
Caption: Since different subsets of human CD4+T‐cells express EOMES [**2**]  Supporting Information  Click here for additional data file
Genes (48): RAB11FIP5 RPL18 CCR7 LEF1 KIF21A IRF8 IGFL3 MRPL53 TTF2 ZNHIT6 SARAF ASXL1 ADAM8 ZBTB7A LDHB TESPA1 NUDCD2 MCUB CDR2 RPL36 ITPRIPL2 GFI1 IRX1 ITM2C IRF4 PASK THYN1 IDH2 PRDM8 CD27 BEX2 CCNI GZMK SLC7A6 DSTN KIF2A TACC3 NOP53 TLK1 NELL2 SUSD3 ZNF627 SART1 SLC15A4 TBL1X PABPC1 BEX3 BOD1

Column: EJI-51-3243-s003.xlsx-Sheet1-Unnamed_3
Caption: Since different subsets of human CD4+T‐cells express EOMES [**2**]  Supporting Information  Click here for additional data file
Genes (208): SRRM1 GSTP1 SLC36A4 NOP58 RPL4 FERMT3 RNMT PDXP RPL5 SLAIN1 HLA-DRA GPATCH3 EIF3K TXNDC17 GCC1 H3-3B BSDC1 BEX2 EXOSC6 JOSD1 KAT2B TXN PHF3 UBLCP1 UTP18 RSRC2 MSRB1 DYRK2 UBQLN1 TBC1D22B ACBD6 IL10RA CSE1L RAPGEF6 ATP1A1 SGSM2 PPP6R3 DDX56 UBALD2 HLA-DMA KDM2A ZNF721 FOXO1 ASNSD1 PGRMC2 RASA2 LTA THOP1 ZBP1 TRA2B SF1 ZNF317 EEF1B2 RAB29 IRS2 NPM3 ZDHHC5 USP36 ZHX2 SSH2 DHRS3 GZMA CDKN2AIP CLIC1 SBNO2 CANT1 INTS5 LUZP1 ERF BATF DLST CST7 SIN3B CAMLG CD74 WDR73 STARD3 TACC3 ANXA5 TMEM70 PABPC1 CEP78 CD58 ISOC1 POLR1C EIF6 ATG14 FBL RNF123 MAL DBI CREB3L2 LONP1 ETFA TFDP1 WDR75 MTR ALOX5AP DYNC2I1 ZC3H7A S100A4 GOLGA1 HABP4 ZNF395 DNAJA4 FASTKD5 ZRSR2 KAT6A RAB8A NOP14 TTC19 PHF1 PSMB2 PIM1 TRMT112 STAU1 ATP6V1A RANGAP1 S100A6 FOXP1 CRY2 SINHCAF BIN3 ZNF329 CSDE1 APOBEC3G LYAR BAZ1A HSPA9 ELP2 CCR7 TOE1 ITPKB HLA-G SLC46A3 NSFL1C ZNF324 TMEM131L KLF9 CRTC3 CPNE3 NOL11 ADA RBMX BOLA2 VPS11 SUMO2 TRAPPC1 LDLR CAP1 SART1 PIK3IP1 SNAP23 CCL5 EOMES EEF2 KNTC1 HLA-DPA1 COQ9 STAT3 RRM1 ICE2 NCK2 NKG7 ABCF1 CDC14A ZZZ3 TRIM28 ZNF766 TBC1D15 CTSC CYC1 ASAP1 DDX50 OSTF1 FAM107B ZNF101 AKAP8 POLR1E S1PR1 AIMP2 RELA MOB1A STT3B TMCO1 GZMK PLEK AP3M2 MSH6 RNF115 RSL1D1 CYCS SH3BGRL3 RPS6KB1 CEBPG PPRC1 WDR48 TNFRSF1A CIC ACAA1 ZNF586 POM121C MAP3K14 SYS1 FASN WHAMM SRSF6 TRIAP1

Column: EJI-51-3243-s003.xlsx-Sheet1-Unnamed_6
Caption: Since different subsets of human CD4+T‐cells express EOMES [**2**]  Supporting Information  Click here for additional data file
Genes (39): CDK6 ZNF586 LUZP1 RPS6KB1 NSFL1C ISOC1 GFI1 HSPA1B ZNF395 ATG14 PELO SNAP23 TXNDC17 ZNF329 TTF2 ZNF317 AIMP2 CAMLG PASK PPP1R2 GYG1 KDM2A ACAA1 IL10RA P4HB PGRMC2 FASTKD5 SESN1 CD27 MRE11 RSRC2 CRY2 TSHZ1 DHRS3 PIM1 H3-3B KLF9 DLST GSDMB

Column: EJI-51-3243-s001.xlsx-Sheet_1-DEGs_list_after_one-way_ANOVA
Caption: asked how they were molecularly related. We purified EOMES‐expressing CD4+ T‐cell subsets, that is, Th**1**  Supporting Information  Click here for additional data file
Genes (334): RSL1D1 PRDM8 EIF6 RELA TXN CCL5 DDX47 USP36 EIF3L ITM2C ALKBH7 WDR48 P4HB CCR7 ERF CDKN2AIP SLC46A3 RPL11 RPS19 UIMC1 MRPL15 SIN3B ZRSR2 GSTP1 EIF3D ITPKB AP3M2 RNASEK ELP2 ETFRF1 SBNO2 LDLR CD27 THYN1 DYRK2 CD58 ATP6V1A KDM2A TTF2 CRY2 NPM3 RPL5 ACTN4 CEP78 VPS11 BSDC1 ARID5B DSTN EFHD2 ZBTB7A AHR NSFL1C HSPA1B RAB9A DDX56 MRPL53 ZHX2 INTS5 ASXL1 STAU1 UBQLN1 TXNDC17 TRMT112 TNFRSF1A ZXDC ZNF627 TTC19 RBSN GSDMB NELL2 HABP4 GZMA ATP1A1 SART1 SUMO2 SNAP23 EIF3E ZBP1 NOP58 NOL11 EEF1B2 STT3B ELF4 RALA PHF3 CHCHD7 NR2C2AP DBI RPL18 UBALD2 RPS3A NTRK1 MAL PLIN3 TESPA1 CANT1 ABCF1 KAT6A TFDP1 WHAMM RAB29 KIF21A BIN3 DDX18 MSRB1 NCK2 BOD1 HLA-DMA KAT2B ZNF395 POLR1C BEX2 NDE1 ADIPOR2 ZNF101 ZZZ3 INTS10 RBMX PPRC1 CD7 ITPRIPL2 GPATCH3 ETFA ACAA1 RAX2 DNAJA4 STARD3 RPL10A PLEK ACBD6 RANGAP1 S1PR1 EXOSC6 NUDCD2 IRF4 TMEM131L CD99 HLA-G EOMES FASTKD5 LGALS1 RRM1 TOE1 DDX50 CYC1 CYRIB SEC61B CDK6 KLF9 TRA2B ADCY7 ISOC1 MAP3K14 PGRMC2 HLA-DPA1 TBL1X CDC14A CCNI RAB11FIP5 XRCC6 PIM2 EIF3K ADA IGFL3 KNTC1 RNF115 AUTS2 SLAIN1 GZMK ATG14 IL18R1 SUSD3 TBC1D22B LTA DHRS7 ZDHHC5 CAP1 CDR2 CMTM8 SLC8B1 STAT3 CRTC3 MOGS GCC1 SF1 DLST LDHB PSMB2 BOLA2 PABPC1 TSHZ1 TRIM28 KIF2A ARL2BP LEF1 PICALM NKG7 UBAC2 GFI1 ZNF586 CAPNS1 SH3BGRL3 DHRS3 SF3A2 SARAF NOSIP FAM107B RNF123 ANXA5 RSRC2 FOXO1 ADAM8 WDR73 TLK1 RPL36 MOB1A CAMLG ZNF317 S100A4 TRAP1 CD74 BAZ1A RSBN1 TRAPPC1 LONP1 TUBB2A TACC3 SINHCAF ASAP1 PHF1 SELENOM S100A6 FASN PRKCA UTP18 EEF2 SGSM2 RNMT SESN1 ZNHIT6 CYCS TIMM9 H3-3B TRIAP1 LAS1L POLR1E TBC1D15 IER3 SRRM1 WDR75 FBL TIMM10B PASK PDXP ZNF766 IL10RA RAPGEF6 PRPS1 FOXP1 SLC36A4 ZNF296 RPS6KB1 PIM1 LRATD2 SLC7A6 FERMT3 APOBEC3G CST7 CEBPG GYG1 MSH6 SMAP2 CSE1L SRSF6 THOP1 MCUB CREB3L2 COQ9 CHST12 LUZP1 HLA-DRA TSSC4 NOP14 AIMP2 SSH2 RASA2 TMEM70 ZNF721 IDH2 CIC OSTF1 PELO MRE11 QSOX2 CLIC1 PPP1R2 ZNF329 SLC15A4 RAB8A LYAR PIK3IP1 ALOX5AP RACK1 MCM6 CPNE3 CSDE1 PPP6R3 HSPA9 AKAP8 CTSC TMCO1 ZC3H7A NOP53 UBLCP1 POM121C ZNF324 SYS1 MTR JOSD1 IRX1 GEMIN4 ASNSD1 HMG20B IRF8 IRS2 FXYD5 GOLGA1 RPL4 DYNC2I1 SLFN13 NIBAN1 BATF BEX3 ICE2
